Paper: PMC5039909
Source: Rummagene, which extracts columns of genes from supplementary tables. Genes are given as human symbols even where the study used another organism, and not in the table's order.

Column: 13059_2016_1054_MOESM2_ESM.xlsx-Table_S6-Unnamed_0
Genes (188): ITPR2 LITAF B4GALT1 NET1 MSX2 PRKD1 APH1B GADD45A MYNN BHLHE40 DFFB PEG10 JAK1 SORT1 EGFR HSPA1A GATA6 IL33R HERC5 STPG1 TOPORS GDF15 TLR1 BNIP1 RRM2B TNFSF10 LY86 IER3 C1RL HSP90AB1 ATF3 EGR1 PARP2 TLR6 SAV1 HBEGF IL4R MAP2K6 CRCP CAST DPF2 GBP2 LRRK2 NRG1 AR IRS2 IL6R NBN CXCL8 SMAD6 IFI16 TRIM34 POLR3G PAFAH2 SNW1 ZC3H12A IFIT3 IL34 PLCG2 SFN RRP8 HSP90AA1 STK17B ADM ERCC5 HIF1A BIRC2 NFKBIZ RHOB GRIN2B ABL2 PARP9 PELI2 FHL2 ERBB3 PDE1C C5 ANKRD1 CD36 OSGIN1 VAV3 FGB IFIT1 ICOSLG PRKACB PIK3R1 PELI1 GRIK2 SIRT1 AMIGO2 C1S DBNL KANK2 VCP POLR3F MAP3K8 CCL20 PMAIP1 DNAJA1 PROS1 BIRC3 TNFAIP3 KYNU CXCL1 TNFRSF21 IL2RA FGA CASP3 IL1B BCL6 CFHR1 PIM1 NR4A1 TRIM25 PTGS2 RASGEF1A BTC TNIK WNT5A LGR4 FRK BTG2 YWHAH VAV2 ERAP1 FOS ERBB4 HSPH1 TICAM2 NRP1 TGFB1 TRIAP1 BAG3 FOXO3 PLA2G4A IL6 SOX9 HSPA1B MITF FZD5 STAT6 CXCL2 CD38 ZMAT4 GEM GPAM ANXA4 RASGRF2 PNMA2 RASGRP1 TXNIP ZNF622 FYN BLOC1S2 TRIM6 CYLD CXCL3 SIK1 IL18R1 GRIN2A RARB HFE TSC22D3 BDNF HMOX1 TNFRSF10B CITED2 CHAC1 SYNGAP1 DRAM1 CFH WIPF1 CTSK ITGB1 DUSP10 NFKBIA TGFB2 MAVS SAMHD1 POLR3D SIRT4 GCLC LIMK1 POLR3A GATA3 IGFBP3 GABRB3 ST6GAL1

Column: 13059_2016_1054_MOESM2_ESM.xlsx-Table_S6-Table_S6_Clusters_of_Epithelial_Immunity_and_Apoptotic_Genes
Genes (190): NFKBIZ HSPA1A POLR3A TICAM2 EGFR SORT1 NRG1 STAT6 PRKACB BAG3 DRAM1 TRIM34 C5 TSC22D3 IL1B GABRB3 KYNU DUSP10 BIRC3 OSGIN1 HERC5 DPF2 AMIGO2 SYNGAP1 BTC C1RL BIRC2 RHOB PLA2G4A KANK2 SIRT4 CFH VAV2 IL6 ICOSLG PELI1 POLR3F SOX9 FOS HSPA1B CXCL8 GDF15 TRIM25 IL4R NBN TGFB2 LITAF MAVS NFKBIA TNFSF10 CAST POLR3G RASGEF1A ST6GAL1 YWHAH HMOX1 SIK1 H2BC7 RRM2B GADD45A ZMAT4 CCL20 IL34 PMAIP1 FZD5 FRK TLR6 BNIP1 ZC3H12A IFI16 HBEGF PDE1C BDNF ITPR2 TXNIP BHLHE40 HFE RASGRP1 SNW1 STK17B GRIN2A VCP WIPF1 PTGS2 B4GALT1 TGFB1 ITGB1 IL33R CRCP IL6R WNT5A EGR1 ERCC5 PROS1 LIMK1 CYLD MITF HSPH1 LY86 PNMA2 IRS2 PAFAH2 PELI2 APH1B RARB HSP90AB1 MSX2 BCL6 PLCG2 MAP3K8 FGA C1S IER3 TRIAP1 TNIK CFHR1 ADM PIK3R1 TOPORS GBP2 GRIN2B MAP2K6 GEM TRIM6 LRRK2 CXCL3 H2BC6 SAMHD1 JAK1 ANKRD1 ERBB4 POLR3D NET1 IFIT1 CITED2 HSP90AA1 CTSK TNFRSF10B MYNN ANXA4 FHL2 PARP2 PRKD1 SMAD6 SAV1 PEG10 ZNF622 FOXO3 CXCL2 PIM1 GCLC SFN BLOC1S2 TLR1 CXCL1 TNFRSF21 AR NR4A1 IL2RA CASP3 IL18R1 GATA6 IGFBP3 FYN VAV3 DBNL TNFAIP3 NRP1 BTG2 CD36 IFIT3 ERAP1 GPAM SIRT1 DNAJA1 RRP8 ERBB3 RASGRF2 FGB ATF3 DFFB LGR4 HIF1A GATA3 CD38 ABL2 CHAC1 GRIK2 PARP9 STPG1
